Gene lists read by software from the paper's tables and supplementary files (Rummagene). Names were converted to human gene symbols, whatever the organism studied; row order is not kept.

Genes (51): ANXA2 ASXL3 B4GALNT1 BCL2L11 CACNA1C CACNA1G CAMK2B CAST CD151 CDK4 CHRD CYRIB DUSP22 EGFR ELN EPB41L1 FAM86B1 FGFR1 GNAS HAGHL HMGA2 IL15RA KCNMA1 KCNQ2 LITAF MDM2 MOK MPP2 MYB NDRG2 NDRG4 NEIL1 NFATC4 PARD3 RASGRP2 RECQL4 RUNX1T1 SEPTIN10 SNAP91 SUN1 TBXAS1 TFEB TP53I11 TPM1 TSFM TSPAN31 TSPAN4 TUBB4A VEGFA ZBTB7C ZFAND1
Column: 41598_2021_95009_MOESM5_ESM.xlsx-S6_Table-DEGs_with_bivalent_chromatin_in_GB
Caption: for the GBM/pGBM samples. We uncovered 54 DEGs from PA vs GBM/pGBM (Supplementary Table **S10**)  Supplementary Information 5

Genes (75): ACTR1A AHR ALX1 ARID5B ATF1 BPTF CABLES1 CDC5L CEBPA CR1 CREB1 CUX1 E2F1 EBF1 EGR1 EGR2 ELK1 EN1 FOXC1 FOXD1 FOXJ2 FOXO4 HMX1 HNF4A HOXA13 HOXA9 HSF2 IL17RD IRF2 IRF7 KLF12 LHX3 LMO2 MAFG MAX MEIS1 MIF MSX1 MYB MYCN MYOG MZF1 NFATC1 NFE2L1 NFE2L2 NFKB1 NGF NHLH1 NKX2-2 NR2F1 NR3C1 NR6A1 PAX3 PAX5 PAX6 REST RFX1 SOX5 SP1 SPZ1 STAT5A STAT5B TAL1 TCF3 TCF4 TFAP4 TGIF1 TP53 USF1 VSX2 ZBTB18 ZBTB6 ZIC1 ZIC3 ZNF423
Column: 41598_2021_95009_MOESM4_ESM.xlsx-S4_Table-Tfs_enriched_above_random_level
Caption: (one example is shown for TAD 2337, Fig. 2E; Supplementary Fig. S4A–C; Supplementary Table **S8**)  Supplementary Information 4

Genes (1892): ABCA10 ABCB10 ABCC5 ABCC8 ABCE1 ABCG4 ABHD12B ABHD6 ABL2 ABRACL ABTB2 ACAN ACP1 ACTC1 ACTL6A ACTN2 ACVR1B ACY3 ADA ADAMDEC1 ADAMTS1 ADAMTS3 ADAMTS9 ADAMTSL1 ADAT1 ADCY9 ADGRL3 ADM ADM2 ADORA1 ADORA2B ADRA1A ADRB2 ADTRP AFAP1 AFAP1L2 AGBL1 AGBL4 AGGF1 AGPAT1 AIFM1 AIG1 AIMP1 AIRE AK4 AKNAD1 AKR1E2 ALDH1L2 ALDH5A1 ALDH9A1 ALG1 ALG13 ALPL AMD1 AMER1 ANAPC13 ANGEL1 ANGPTL1 ANGPTL2 ANGPTL5 ANKH ANKRD1 ANKRD33B ANKRD34A ANKRD37 ANKRD50 ANKRD55 ANKRD9 ANKS1A ANLN ANO2 ANO5 ANP32A ANP32B AP1AR AP1S2 AP2B1 AP3S1 APCDD1 APCDD1L APLF APLNR APOD APOOL APPL2 ARAP3 ARFGAP2 ARG1 ARHGAP18 ARHGAP20 ARHGAP31 ARHGAP40 ARHGAP5 ARHGEF5 ARHGEF6 ARHGEF9 ARL4A ARL4C ARL5B ARL6IP5 ARL6IP6 ARMC3 ARMCX6 ARPIN ARX ASB5 ASIC1 ASIP ASNS ASTE1 ASTN1 ATOH1 ATP11B ATP11C ATP1A1 ATP1B2 ATP6V0A4 ATP6V0E2 ATXN3 AURKA AURKB AVPR1A AZGP1 B3GALT1 B3GNT2 B3GNT7 BAMBI BARD1 BARX1 BARX2 BAZ1A BBX BCAS2 BCHE BCL11A BCL11B BCL2A1 BCLAF1 BHLHE40 BIRC5 BLM BLNK BLOC1S5 BLZF1 BMP15 BMP5 BMP8B BOD1 BOD1L1 BOLL BRCA1 BRCA2 BRI3 BSCL2 BSPRY BTBD9 BTD BTG1 BTG3 BTN3A3 BTRC BUB1 BUB3 BZW1 C11orf24 C11orf68 C16orf86 C17orf107 C17orf75 C1QC C1QL2 C1QL3 C1QTNF6 C1orf35 C1orf52 C1orf87 C1orf94 C2CD4A C3orf70 C4A C4orf46 C5orf15 C5orf34 C6orf118 C6orf141 C6orf89 C9orf72 CA12 CA9 CABYR CACNA1H CACNA2D2 CACNG4 CADM4 CAGE1 CALB2 CALD1 CALM2 CALN1 CAMKMT CAND1 CAPN2 CARTPT CASKIN2 CASP3 CASP8AP2 CAV1 CBLN2 CBLN3 CBLN4 CBX2 CBX3 CC2D2A CCBE1 CCDC102A CCDC102B CCDC112 CCDC15 CCDC18 CCDC34 CCDC40 CCDC50 CCDC59 CCDC66 CCDC85A CCDC9 CCK CCL7 CCN4 CCNA1 CCNA2 CCNE1 CCNE2 CCNO CCR9 CCZ1 CCZ1B CD1C CD200 CD24 CD2AP CD300E CD59 CD70 CD74 CD82 CDC20 CDC25B CDC25C CDC45 CDC50A CDCA2 CDCA7 CDCA8 CDH10 CDH13 CDH19 CDH23 CDH6 CDH9 CDIPT CDK1 CDK16 CDKL1 CELA2A CEMIP2 CENPA CENPF CENPH CENPI CENPK CENPL CENPN CENPO CENPP CENPU CENPVL3 CENPW CEP20 CEP57L1 CEP72 CEP83 CEP85 CEP89 CETN3 CFAP47 CFHR3 CHAC2 CHAD CHAF1A CHAF1B CHAT CHCHD10 CHCHD3 CHD1 CHGA CHML CHMP2B CHORDC1 CHRDL2 CHRM4 CHRNA5 CHRNA7 CHRNA9 CHST1 CHST12 CHST13 CHST3 CHST8 CHSY3 CIT CKAP2 CKAP2L CKS2 CLDND1 CLEC17A CLEC9A CLGN CLIC6 CLMB CLN5 CLPTM1 CLSPN CLSTN1 CLSTN3 CLU CMC1 CMSS1 CMTM8 CMYA5 CNGA3 CNNM1 CNNM2 CNOT10 CNOT4 CNOT7 CNOT9 CNTN3 CNTN4 CNTNAP5 COCH COG2 COL12A1 COL15A1 COL17A1 COL4A6 COL5A1 COL9A1 COL9A2 COMMD8 COPS8 COQ8A CORT COX6A2 COX6C COXFA4L3 CPAP CPB1 CPNE3 CPQ CRABP2 CRACDL CREB5 CREG2 CRISPLD1 CRISPLD2 CRY2 CRYBG3 CSDC2 CSE1L CSF1R CSF3 CSPG4 CSPG5 CST1 CSTF2T CTDSPL CTH CTHRC1 CTNND1 CTSO CTXN3 CTXND1 CUX2 CWF19L2 CX3CR1 CXCL13 CXCL3 CXorf38 CYB5R3 CYFIP2 CYGB CYLC2 CYP19A1 CYP26B1 CYP2A13 CYP2U1 CYRIA DAAM1 DAB2IP DACH2 DAOA DBF4 DCAF10 DCN DCP1A DCP2 DCSTAMP DCUN1D5 DCX DDIAS DDN DDR1 DDX10 DDX11 DDX18 DDX3X DDX41 DDX52 DEGS1 DEK DEPDC1 DEPDC1B DERA DESI2 DGLUCY DHCR7 DHFR DHRS7 DIAPH3 DIO2 DIPK2A DIRAS2 DISC1 DKK1 DKK3 DLD DLGAP5 DLK1 DLK2 DLX1 DMBT1 DMBX1 DMRTA2 DMTN DNAAF4 DNAH9 DNAJB12 DNAJC12 DNAJC15 DNAJC2 DNAJC21 DNAJC25 DNAJC5B DNMBP DNMT3A DOCK9 DOHH DOLK DONSON DPF3 DPM1 DRC3 DRD2 DSCAML1 DSCC1 DSG2 DTHD1 DUSP5 DUT DYDC2 DYRK3 DZIP1 E2F1 E2F2 E2F6 E2F7 E2F8 EBLN2 ECM1 ECRG4 ECT2 EDA EDA2R EDARADD EDEM1 EEA1 EEPD1 EFCAB14 EFCAB5 EFCC1 EFNA4-EFNA3 EGFR EHD3 EIF1AX EIF2S2 EIF3E EIF3M EIF4E EIF4EBP1 EIF4G2 ELAVL2 ELF5 ELFN2 ELMOD1 ELOC ELOVL2 EMC10 EMC7 EML4 EMX1 EMX2 ENC1 ENDOD1 ENTPD3 ENY2 EPHA4 EPHB3 EPHB4 EPN2 EPOP EPS8 ERBIN ERC1 ERFE ERG28 ERI1 ERICH1 ERMP1 ERO1A ESPL1 ESYT3 ETAA1 ETNK2 ETV1 ETV4 EVL EXD2 EXO1 EXOSC10 EXOSC2 EXT2 EXTL1 EYA1 EZH2 EZHIP EZR FA2H FAM111B FAM114A1 FAM133B FAM161B FAM162B FAM168A FAM174A FAM241B FAM3D FAM9B FANCB FANCD2 FANCM FASTKD2 FASTKD4 FAT3 FAT4 FBLN2 FBLN5 FBN3 FBXL17 FBXL7 FBXO32 FBXO43 FBXO5 FBXO7 FEN1 FEZF2 FGF20 FGF5 FGFR1 FGFR2 FGR FIGNL1 FKBP1C FLACC1 FLG2 FLOT2 FLRT1 FLRT3 FLT3 FMNL2 FN1 FNDC3B FOCAD FOLH1 FOSL2 FOXA1 FOXD1 FOXD4L1 FOXF2 FOXG1 FOXM1 FOXN2 FOXN4 FOXO1 FOXO6 FRAT2 FRK FRMD4A FRMPD4 FRZB FYB2 FZD9 G0S2 G3BP1 GABRA1 GABRA4 GABRA5 GAD1 GADD45A GADL1 GALNT10 GALNT4 GALNT5 GAR1 GARIN2 GAS1 GAS2L3 GATA4 GATA6 GBE1 GBF1 GBP7 GBX2 GCA GDAP2 GDF6 GDPD5 GEM GEMIN2 GEN1 GFRA1 GFRA2 GGCT GGH GGN GGNBP2 GGT5 GGT7 GHR GINM1 GINS4 GIPR GJB2 GJC1 GKAP1 GLI2 GLI3 GLMN GLP1R GLRA3 GLRX2 GMNN GNAI1 GNAI3 GNAL GNAQ GNL3 GNPTG GOLGA4 GOLM1 GPR139 GPR141 GPR155 GPR162 GPR17 GPR19 GPR26 GPR45 GPR63 GPR82 GRAMD1B GRAMD2A GREM2 GRIK2 GRIK4 GRK5 GRM2 GSC GSG1L GSKIP GTF2H2 GTF2H3 GTPBP10 GTSE1 GUF1 GXYLT2 GYPE H2AZ1 H2BC11 HAAO HADHA HAL HAPSTR2 HASPIN HAUS1 HAUS2 HAUS8 HDAC2 HDC HECW1 HEMK1 HERC1 HERC2 HES1 HES2 HEY2 HGD HGF HILPDA HK2 HLF HMBOX1 HMCN1 HMG20B HMGB1 HMGB3 HMGN2 HMGN5 HMMR HMOX1 HMSD HNF4G HNRNPA3 HNRNPAB HNRNPLL HOOK3 HOXA10 HOXA2 HOXB3 HOXC6 HOXD10 HP HPF1 HPRT1 HPS6 HPSE2 HRK HROB HS3ST1 HS3ST2 HS3ST3A1 HS3ST3B1 HS6ST2 HSP90AA1 HSPA12A HSPA6 HSPB2 HSPB3 HSPD1 HSPH1 HTR1A HTR2A HTR3B HTRA1 HTRA4 HYCC1 ICE2 ICOS ID2 ID4 IER3IP1 IFFO2 IFI27 IFI44 IFIT5 IFITM10 IFT25 IGF2BP1 IGFBP2 IGFBP3 IGFN1 IGSF1 IGSF21 IGSF5 IL22RA2 IL33R IL7 IMPA1 ING2 ING3 INHBB INSM1 INTU IPCEF1 IQCB1 IQGAP1 IREB2 IRF8 IRX2 ISL2 ITGA1 ITGA8 ITGB5 ITIH2 ITIH6 ITM2C ITPRID1 IVD IVNS1ABP JAKMIP2 JARID2 JCHAIN JUP KANK1 KANSL1 KANSL1L KBTBD8 KCMF1 KCNA1 KCNAB1 KCNC2 KCNE1 KCNF1 KCNG4 KCNH1 KCNH6 KCNJ14 KCNJ15 KCNJ16 KCNJ3 KCNJ4 KCNK12 KCNK17 KCNMB3 KCNN4 KCNQ5 KCNRG KCNV1 KCTD15 KCTD21 KCTD3 KDM3A KDM7A KDR KDSR KHDRBS1 KHDRBS3 KIAA0232 KIAA1586 KIF11 KIF14 KIF15 KIF18A KIF19 KIF20B KIF21A KIF23 KIF26B KIF2C KIF3C KIF4A KIFC1 KISS1R KLF12 KLF17 KLF4 KLHL14 KLHL15 KLHL24 KLHL29 KLHL33 KLHL34 KLHL8 KLK7 KLLN KNL1 KNTC1 KPNA2 KPNA3 KRABD3 KRIT1 KRR1 KRT16 KRT75 KRTAP20-2 KY L1TD1 LAMA1 LAMA4 LAMC1 LARP1B LARP4 LARP7 LAS1L LDLRAD3 LEMD1 LEP LHFPL6 LHX2 LHX9 LIG1 LILRA6 LIMS1 LIN28B LIN9 LINGO1 LINGO2 LINGO3 LIPH LIPN LLPH LMCD1 LMNB1 LMO1 LMO2 LMX1B LNPK LNX1 LOC122526780 LORICRIN LRATD2 LRFN1 LRFN2 LRFN5 LRGUK LRIF1 LRP10 LRP6 LRPAP1 LRR1 LRRC1 LRRC36 LRRC38 LRRC58 LRRC70 LRRCC1 LRRK2 LRRTM1 LRRTM3 LSM3 LSM5 LSM6 LSM8 LSMEM1 LTBP2 LURAP1L LUZP2 LYPD1 LYPD6 LYPLA1 LYSMD2 MACF1 MAD2L1 MAGEB10 MAGEE1 MAGEH1 MAGOH MAGOHB MAK16 MALL MAMDC2 MAN1A1 MAN2B2 MAP3K4 MAP4 MAPK13 MATN2 MBD2 MBOAT1 MC5R MCHR1 MDFIC ME3 MED10 MEI4 MEIKIN MEIS2 MELK MEOX2 METAP2 METRNL METTL24 MEX3C MEX3D MFHAS1 MFSD6 MGAT3 MGAT5B MGLL MGME1 MGMT MICOS10 MID1 MIER1 MINAR2 MIS18A MISP3 MMADHC MME MMP1 MMP16 MMP9 MMS22L MN1 MND1 MNMIP1 MNX1 MOAP1 MOCOS MOCS2 MOSPD1 MPHOSPH10 MPHOSPH6 MPLKIP MPPED1 MPZL1 MRE11 MRLN MROH8 MRPL1 MRPL15 MRPL22 MRPL42 MRPS10 MRRF MS4A2 MS4A4A MSANTD3 MSR1 MSRB3 MSX1 MT1H MTARC1 MTCL1 MTIF2 MTMR2 MTSS1 MVK MXD1 MYB MYBL1 MYBL2 MYL5 MYNN MYO1B MYO1G MYO5A MYO5B MYO9A MYOZ2 MYZAP MZT1 NAA15 NAA50 NACC2 NALF1 NAMPT NAP1L3 NAP1L5 NATD1 NCALD NCAM1 NCAM2 NCAPG NCF2 NCS1 NDC80 NDEL1 NDNF NDP NDST4 NECTIN4 NEDD1 NEDD4L NEIL3 NEK2 NELL2 NEU4 NEUROD4 NFIL3 NGLY1 NHLH2 NICN1 NIFK NIP7 NIPAL2 NIPSNAP3B NKX3-2 NLGN2 NLGN3 NMNAT2 NMU NNAT NNT NOAZFP NODAL NOL10 NOP58 NOX4 NPAP1 NPAS1 NPAS4 NPFFR2 NPIPA7 NPM1 NPNT NPR3 NPW NPY NPY1R NR0B1 NR2E1 NR3C2 NR4A2 NRAP NRCAM NRDC NREP NRGN NRN1 NRP2 NRSN1 NRXN2 NSD2 NSMCE3 NSRP1 NSUN7 NT5C3A NT5E NTMT2 NTN1 NTN4 NTNG1 NTPCR NTRK2 NTRK3 NTS NUCB1 NUCKS1 NUDT1 NUDT15 NUP107 NUP58 NUTM2D NXF3 NXPE2 NXPH1 NXPH2 NXPH3 NYAP2 OAS2 OCIAD1 ODF2L ODR4 OFD1 OLFM2 OLFM3 OLFM4 OLIG1 OMG ONECUT1 ONECUT2 OPCML OPHN1 OR2F1 OR4N2 OR4X2 OR51E1 ORC1 OSBPL3 OSBPL5 OSBPL6 OSR1 OSR2 OSTC OTOGL OTOL1 OTP OTUD6B OTULINL OTX1 OVCH1 OXNAD1 P2RX6 P2RY1 P2RY13 P3H2 PABPC1L2B PABPC4L PABPC5 PAG1 PAICS PAK5 PAM PARPBP PARVA PAX1 PAX3 PAX7 PAX8 PBDC1 PBK PBX3 PCBD1 PCCA PCDH7 PCDHGA1 PCLAF PCLO PCNA PCP2 PDCD10 PDCL3 PDE4B PDE4C PDGFRA PDK2 PDYN PDZD2 PEG10 PEMT PENK PER3 PEX13 PFDN4 PGAP3 PGK1 PGRMC1 PHACTR2 PHACTR3 PHF14 PHF21B PHF24 PHLDB2 PHLPP1 PHOX2A PHYHIPL PI3 PID1 PIEZO2 PIMREG PIP5K1A PITX2 PIWIL4 PKD2L1 PKMYT1 PLAAT5 PLCD1 PLCH1 PLCL2 PLCXD3 PLD3 PLD4 PLEKHH2 PLIN2 PLK1 PLLP PLPP3 PLPP7 PLPPR4 PLS1 PLS3 PLXDC2 PNO1 POC1A PODNL1 POLK POLR1F POLR2D POLR2H POMC POTEE POU3F1 POU3F4 POU4F1 PPDPFL PPEF1 PPIG PPP1CB PPP1CC PPP1R12A PPP1R3C PPP2R5E PPP3R2 PRDM11 PRDM13 PRDM14 PRDM8 PRELID2 PREX1 PRICKLE2 PRKAR2A PRKD1 PRKG2 PRLHR PRMT2IP PRMT3 PRMT8 PROX1 PRPH2 PRR15 PRR16 PRR20B PRR32 PRRC2C PRSS12 PRTFDC1 PSAT1 PSIP1 PSMA1 PSMA3 PSMC1 PSMD11 PSMD12 PSMD14 PSMD7 PSME4 PSMG1 PSPH PTBP2 PTGES PTGES3 PTGFRN PTGIR PTHLH PTP4A1 PTPN21 PTPRE PTPRM PTPRT PTPRZ1 PTTG1 PTX3 PWP1 PWWP3B QSOX1 RAB18 RAB27B RAB3C RAD18 RAD23B RAD51AP1 RAD51B RAD54L RAE1 RAI14 RAI2 RANBP3L RAP2B RARRES2 RARS1 RASGEF1A RASGEF1B RASL10A RAVER2 RB1CC1 RBAK-RBAKDN RBBP5 RBBP8 RBM20 RBM27 RBM34 RBM7 RBMX2 RBPJ RCBTB1 RCC1 RCC1L RCHY1 RDH10 RDX RECQL REEP1 REG1A RELN RERG RETSAT RFC1 RFC2 RFC3 RFC4 RFC5 RFK RGR RGS16 RGS18 RGS7 RGS7BP RHEB RHOBTB2 RHOQ RICTOR RINT1 RIOK2 RIT2 RLIG1 RMDN2 RMI1 RNASEH1 RND3 RNF122 RNF128 RNF138 RNF14 RNF146 RNF182 ROR1 RORB RP1L1 RPA3 RPGRIP1L RPL10L RPL26L1 RPN1 RPRML RPS4X RRAD RRAGD RRP15 RTL5 RTL9 RTN4IP1 RUFY4 RUNX1T1 RUNX3 RUSC1 RUVBL1 RWDD2A RXRG S100A9 SAA1 SALL4 SAMD3 SAMD4A SAMD8 SAP30 SARAF SASS6 SATB1 SBSPON SCAMP2 SCG5 SCHIP1 SCN9A SCNN1B SCRT2 SDC1 SDCCAG8 SDK2 SELENOM SEMA3C SEMA3D SEMA3E SEMA6D SEPTIN11 SEPTIN8 SEPTIN9 SERBP1 SERINC2 SERPINB5 SERPINE2 SERPING1 SETD7 SEZ6L SFI1 SFRP4 SFT2D1 SGCD SGMS1 SGO1 SGO2 SH2D5 SH3BGRL2 SH3BP5 SH3GL2 SHISA3 SHISA4 SHISA5 SHOX2 SIAH2 SIDT2 SIGLEC15 SIKE1 SIL1 SIX5 SIX6 SKA1 SKA2 SKA3 SLAMF9 SLC10A6 SLC13A1 SLC16A1 SLC16A14 SLC16A2 SLC16A7 SLC1A1 SLC22A17 SLC23A2 SLC24A2 SLC25A24 SLC25A27 SLC25A46 SLC25A48 SLC26A2 SLC27A1 SLC2A12 SLC2A9 SLC30A7 SLC35B3 SLC35F1 SLC35F3 SLC35G1 SLC36A4 SLC38A11 SLC41A3 SLC44A2 SLC44A3 SLC45A1 SLC45A4 SLC46A1 SLC46A3 SLC49A4 SLC4A7 SLC5A7 SLC67A2 SLC6A1 SLC8A1 SLC9A7 SLCO4C1 SLF1 SLFNL1 SLITRK1 SLITRK2 SLITRK4 SLITRK5 SLITRK6 SMAD3 SMARCAD1 SMC2 SMC4 SMKR1 SMOC1 SMYD2 SNAP91 SNCA SNCAIP SNIP1 SNN SNORC SNRPB2 SNRPE SNX15 SOD3 SOHLH2 SORBS1 SORCS3 SOSTDC1 SOX11 SOX14 SOX21 SOX4 SP8 SPAG4 SPANXN4 SPARC SPATA17 SPC24 SPC25 SPCS2 SPDL1 SPDYE21 SPINK1 SPMIP6 SPNS3 SPP1 SPRED2 SPRN SPRY1 SPRY2 SPSB4 SPTB SPTSSB SRP9 SRPK2 SRPX SRSF10 SRSF9 SS18 SSPN SST SSTR1 SSTR2 SSX2IP ST3GAL4 ST3GAL5 ST3GAL6 ST6GALNAC5 ST8SIA1 STAC2 STC1 STC2 STIL STIM1 STK17B STK32A STK32B STMND1 STMP1 STOML1 STON1-GTF2A1L STRBP STRIP1 STX1A STYXL2 SUDS3 SULF2 SULT1B1 SUMO1 SUOX SUSD3 SUV39H2 SUZ12 SV2A SVIL SYAP1 SYCE1L SYCE2 SYNGR1 SYNM SYT1 TACR3 TAF13 TAF5 TARS1 TASP1 TBC1D31 TBL1XR1 TBX15 TBX3 TBX5 TCEAL9 TCF7L2 TCIM TDRD15 TEAD2 TEC TEK TEKT3 TENT4A TENT4B TERT TFAP2D TGFA TGFBR2 TGIF1 THAP5 THBD THBS1 THEMIS THOC3 THOC6 THOC7 THRB THSD4 THSD7B THUMPD3 THY1 TIAM1 TIAM2 TIMP4 TIPARP TK2 TLE1 TLE6 TLK1 TLL1 TLR10 TM4SF1 TM6SF2 TM7SF3 TMA16 TMC2 TMCO6 TMEM108 TMEM132C TMEM132D TMEM132E TMEM14A TMEM158 TMEM163 TMEM164 TMEM169 TMEM185B TMEM229B TMEM255A TMEM45A TMEM47 TMEM59L TMEM61 TMEM63C TMEM9B TMPO TMPRSS3 TMSB15A TMT1A TMTC2 TNFAIP6 TNFRSF10C TNFRSF11B TNFRSF21 TNFRSF8 TNFSF15 TNIP3 TNNI3K TNPO1 TNR TNS3 TOGARAM2 TOP1 TOP2A TOX3 TPCN1 TPD52 TPK1 TPM4 TPRKB TPX2 TRA2A TRA2B TRAF3IP2 TRAF3IP3 TRAIP TRAM1L1 TRAM2 TRANK1 TREM1 TRH TRHR TRIL TRIM36 TRIM51 TRIM54 TRIM62 TRIM67 TRIML2 TRIQK TRMT10A TRMT6 TRNT1 TRPC4 TRPC7 TRPM8 TRPV3 TSEN15 TSLIG3B TSPYL2 TSPYL4 TSTD1 TTC16 TTC33 TTC8 TTC9 TTF1 TTK TTPAL TUBB6 TUBD1 TUSC1 TVP23A TWF1 TWIST1 TXN TXNDC15 TYMS TYR TYRO3 TYSND1 TYW3 UBA6 UBD UBE2B UBE2D3 UBE2T UBE2V2 UBL7 UBN1 UBTD1 UBTD2 UBXN10 UCHL5 UCMA UGT2B15 UHRF1 ULBP2 UNC13C UNC5C UNC5D UPF3B UPP1 UQCRHL USO1 USP1 USP12 USP43 USP48 UTP15 UTP23 VAV2 VCAM1 VCX3A VCX3B VDR VEGFA VGLL3 VIP VIT VMA21 VPS41 VRK1 VSNL1 VTCN1 VWC2 VWCE VWDE WDR62 WDR76 WHAMM WIF1 WLS WNT2B WNT5A WRN WSCD2 WWP2 XKR5 XPNPEP3 XRCC2 XRCC4 YARS1 YARS2 YBX3 YEATS4 YIPF6 YWHAH YWHAQ YWHAZ ZC3H11C ZC3H15 ZC4H2 ZCCHC24 ZCRB1 ZDBF2 ZDHHC14 ZFAND1 ZFAND5 ZFAT ZIC3 ZKSCAN5 ZNF121 ZNF146 ZNF20 ZNF219 ZNF277 ZNF280D ZNF331 ZNF365 ZNF367 ZNF395 ZNF43 ZNF469 ZNF480 ZNF532 ZNF558 ZNF644 ZNF654 ZNF680 ZNF689 ZNF727 ZNF770 ZNF800 ZNF804A ZNF81 ZNF92 ZNF93 ZNF98 ZRANB3 ZSCAN26 ZSCAN29 ZSWIM8 ZWILCH ZWINT
Column: 41598_2021_95009_MOESM2_ESM.xlsx-S3_Table-gene_1
Caption: of all TADs and genes that reside within them are listed in Supplementary Table **S6**  Supplementary Information 2

Genes (8): ADGRA1 DNAH11 EDN1 EGFR FARSB GLI3 ITGB3BP PHACTR1
Column: 41598_2021_95009_MOESM7_ESM.xlsx-S7_Table-ENSEMBL; 41598_2021_95009_MOESM7_ESM.xlsx-S7_Table-symbol
Caption: 0.05, Fig. 5B, for DNAH11 Spearman rho = 0.79, p = 0.03, Supplementary Table **S13**  Supplementary Information 7

Paper: PMC8329071
